Paper: PMC6350371
Source: Rummagene, which extracts columns of genes from supplementary tables. Genes are given as human symbols even where the study used another organism, and not in the table's order.

Column: 13073_2019_616_MOESM1_ESM.xlsx-Table_S1-Gene
Caption: ExAC below the maximum credible allele frequency for HCM [22], defined as 4 × **1**  Supplementary tables S1-S7. (XLSX 38 kb)
Genes (12): MYL2, TPM1, FHL1, TNNC1, MYH7, MYL3, TNNI3, TNNT2, MYBPC3, PLN, ACTC1, CSRP3

Column: 13073_2019_616_MOESM1_ESM.xlsx-Table_S3-Gene
Caption: ExAC below the maximum credible allele frequency for HCM [22], defined as 4 × **1**  Supplementary tables S1-S7. (XLSX 38 kb)
Genes (13): FLNC, TNNT2, CSRP3, MYL3, MYBPC3, MYH7, TPM1, TNNC1, FHL1, MYL2, PLN, TNNI3, ACTC1

Column: 13073_2019_616_MOESM1_ESM.xlsx-Table_S4-Gene
Caption: ExAC below the maximum credible allele frequency for HCM [22], defined as 4 × **1**  Supplementary tables S1-S7. (XLSX 38 kb)
Genes (8): MYH7, MYL3, TNNT2, TNNC1, MYBPC3, TNNI3, FLNC, CSRP3

Column: 13073_2019_616_MOESM1_ESM.xlsx-Table_S6-Gene
Caption: ExAC below the maximum credible allele frequency for HCM [22], defined as 4 × **1**  Supplementary tables S1-S7. (XLSX 38 kb)
Genes (12): MYH7, CSRP3, MYL2, MYBPC3, TNNI3, CRYAB, TNNT2, TPM1, FHL1, ACTC1, PLN, MYL3
